Paper: PMC8568331
Gene lists read by software from the paper's tables and supplementary files (Rummagene). Names were converted to human gene symbols, whatever the organism studied; row order is not kept.

Column: mr-31-495.nxml--Gene
Caption: the mutational burden has been shown to be much lower in mucosal melanoma patients [1,**2**]  The main differences of the CNVs in cyclin-dependent kinase 4 pathway between cutaneous melanoma a and mucosal melanomabGainCDKN2ACCND1CDK4RB1KITEGFRMETPTENBRAFTP53NF1NRASKRASHRAS
Genes (14): RB1 PTEN HRAS CDK4 CCND1 NF1 TP53 KIT CDKN2A BRAF EGFR KRAS NRAS MET
